Paper: PMC10258957 (part 2 of 2)
Gene lists read by software from the paper's tables and supplementary files (Rummagene). Names were converted to human gene symbols, whatever the organism studied; row order is not kept.

Column: 12906_2023_4027_MOESM1_ESM.xlsx-Targets_of_CAD-Unnamed_5
Caption: and salidroside groups, and the results showed that there were 337 DEGs, of which **1**  Additional file 1: Supplementary Table 1. Targets of salidroside, CAD, and salidroside in the treatment of CAD
Genes (164): SEC63, RERE, MPV17, BCKDHB, HARS1, CCL2, TNFRSF11B, IRGM, PNPLA2, VCP, PKD2, PON1, SCN5A, YARS1, PHYH, ECE1, CTLA4, SH3TC2, CDK13, PHOX2B, ABL1, NCF2, ENPP1, PRKAG2, AGL, GARS1, POGLUT1, SFRP4, APC, GJA1, HFE, PDZD7, KIF1B, HSPB1, ADRA2C, INAVA, HEXB, PSEN2, SMPD1, SEC61A1, MPZ, SAG, IL10, ATG16L1, HNRNPA2B1, ABCB1, NT5E, GIGYF2, DNAJC6, MUC1, MTHFR, FARSB, TRIM2, TG, SLC17A5, GDNF, EIF4G1, CRB2, TAB2, ABCG8, LRP6, GBA1, NEFL, SLURP1, GLE1, PRKN, HLA-DQB1, ADH1C, PON2, RHCE, ARPC1B, DHX16, LMNA, SLC25A16, ZNF687, MFN2, NDRG1, NOTCH2NLC, NCF1, IRS1, CD36, GDAP1, GNB4, ABCB4, HLA-DPB1, REN, NOS3, HAND1, RAB7A, CAV3, PINK1, ATP1A1, MME, HLA-DQA1, NKX2-6, GYG1, CX3CR1, LPA, SURF1, APOE, ADAM17, PROM1, ZAP70, HTRA2, LIPA, PKHD1, IRF5, DBT, DZIP1L, ECM1, HAND2, CALHM1, FLT4, CHCHD2, PMP2, PSAP, COPA, DHTKD1, ZFAT, FOXD3, ABCA1, IL6, WDPCP, GATA4, UCHL1, ABCA4, BMPR2, EGFR, SQSTM1, IL23R, PARK7, PGAM2, DNAJB11, SAR1B, PLEKHG5, GBE1, PDE11A, NOTCH1, ACTA2, ELOVL4, FIG4, LRSAM1, PDCD1, SNCA, SP110, TLR5, RET, HEG1, PLAU, TKT, TBP, PDE8B, MMP3, TNNI3K, HOXD10, PPM1K, MEF2A, F5, ATP2C1, NKX2-5, EGR2, JPH1, HTT, LBH

Column: 12906_2023_4027_MOESM1_ESM.xlsx-Targets_of_CAD-Unnamed_6
Caption: and salidroside groups, and the results showed that there were 337 DEGs, of which **1**  Additional file 1: Supplementary Table 1. Targets of salidroside, CAD, and salidroside in the treatment of CAD
Genes (139): ABCA4, TAS2R14, PSAP, PKD2L2, CTSB, PRNP, GLRA1, PKD1L1, MAPK8, SCAMP3, JCAD, UGT2A1, CACNA1G, PKD1L2, EPM2A, ZMIZ1, HDAC6, TGFB1, OR1D4, AR, RAG2, SH2D1A, SLC6A19, RTP3, DNAJB2, ABCA1, GRIK2, C5AR1, PEX7, HSPA1B, MAPK9, GBE1, NCF1, RPS6KA5, TRPA1, SMAD7, EDN1, BCKDHA, UFD1, YRDC, ASPA, ADRA1B, SLC2A4RG, GRK2, GATD1, BAX, ZNF687, ATXN1, ANGPTL3, OBP2A, OR10J1, PYGM, HTT, HOXA13, RTP4, PKD2L1, LIFR, GALC, ABCG8, AGPS, TAS2R16, TNFRSF11B, ENG, APOB, IL1B, NBN, KLF4, GYS1, HEXA, GNS, PSEN2, CLASP1, TGFBR1, ADORA2A, SLC25A16, IDUA, EDN3, FOXC2, FOXC1, TAS2R43, GAA, PLCB2, PKHD1L1, PKHD1, KCNQ1, APOE, PKD1, BEST1, BAG5, TAS1R3, NPC1, PRRX2, TAS1R2, TNNI3, SOX2, CLCN1, PLP1, F9, SLC10A3, EDNRA, BAK1, PKD2, G6PC1, LIPA, NDP, PRRX1, EDN2, CLCN5, NCF2, PKD1L3, PKDREJ, CHRNA7, CALCA, PHYH, AGL, WDTC1, NAGLU, CCDC180, BCKDHB, OR1E2, RAG1, NXF1, ATM, DRGX, TLR7, BCL10, LEPR, ATP7B, PYGL, MAP1B, MRE11, MIOX, NPC2, NF1, DNAAF2, CDK5RAP3, OR3A2, VEGFA, STUB1

Column: 12906_2023_4027_MOESM1_ESM.xlsx-Targets_of_CAD-Unnamed_8
Caption: and salidroside groups, and the results showed that there were 337 DEGs, of which **1**  Additional file 1: Supplementary Table 1. Targets of salidroside, CAD, and salidroside in the treatment of CAD
Genes (1797): CD40LG, ABCC4, PARP1, FBLN5, LIPA, NOX1, TNFRSF1A, AP1G2, NCF2, GALNT2, SLC10A1, TBX1, ILK, TRIM2, NOS1AP, ID3, CXCR6, KLK3, DZIP1L, CYP3A4, TRPV4, PKD1, HTRA1, SLC6A3, PEX2, F5, CYP4A11, GSR, CCR5, NTS, NPY, GLUL, TFAP2B, UGT2B7, GRIA1, ZFHX3, FTL, HARS1, MPV17, GAS6, MAP3K8, LGALS3BP, SYNE1, MEF2C, GNPTAB, MFAP5, PTGER2, ANGPT2, ITGAL, ALDH2, ELANE, SLCO1B3, PSMB5, UGT1A6, RPGR, ATP5IF1, THPO, IRS1, RAB1B, THBD, ENHO, MED25, JPH1, IL2, GSTM1, TES, GLB1, HTR2A, FOXP1, MT-ND1, ANGPTL2, TAS1R2, LSAMP, HK1, ADRA2B, DPP4, PGF, GMPR, EYA4, GSTT1, KLHL29, TREML4, LCN2, TNFSF12, COL7A1, TTLL5, TNNI3K, PRMT7, HSP90B1, SRR, SRGN, CACNA1A, COL4A2, GDNF, TBX2, ABCG2, PEPD, F13A1, APOH, CYCS, KCNQ1, ALOX5AP, SPP1, LDLR, SURF2, ADORA2A, ELOVL2, SERPINA12, IL5, PKD2L1, HSPB8, IFNG, MTHFD1, NSD1, TP53, BCL10, FOXD3, TBP, CITED2, GLRA1, SLC2A1, ADAMTS9, ASAH1, MSH2, PCSK9, SERPINA1, IL4R, NFKBIA, KIF1B, IL6ST, MARS1, SOD2, NODAL, TLR9, SOCS3, PPARG, GPT, EDC4, ACP5, PTGIS, CHD7, MMAB, COL2A1, APLNR, CRB2, C1QTNF1, GSK3B, KCNA5, DAB2IP, HNF1B, DTNB, PRDX1, MUC16, F8, HNF1A, MAPK14, NOS2, COQ10A, MYLK, IRS2, IL16, GSTP1, BBS2, UGT2B4, TMEM170A, GADD45A, LYVE1, FMR1, MASP2, F2, TRAF3, F11, FNDC5, RPL17, CD93, ETS1, FADS3, CCL19, RERE, SLC34A1, PFKFB3, DES, IL17F, APCS, HGF, ACKR3, MT-CO2, FGF19, FEZ2, CACNB1, CDH2, CASR, ACHE, PDE4D, P2RY1, MYH9, CACNA2D3, CASP1, LGALS2, GSN, ARID1B, PSRC1, VCP, TMEM43, ANO5, MTAP, ADAMTS4, SLC17A5, EPHX2, CMA1, SAG, MYLIP, C4A, HDAC6, PRKACA, OLR1, TTC39B, MARCHF10, ATP2A2, KRT8, RXRG, G6PC1, TEAD3, ATG5, PPARA, FGFR4, SDHD, CNR1, UGCG, PTEN, BCAR1, HHIPL1, COX5B, RALBP1, COL18A1, AHR, TBX18, AQP5, MTHFD1L, TOR2A, TOMM40, MYBPC3, RHOC, PPP1R17, STK11, ARL5B, COG2, RRM1, F2RL1, ABCC9, CXCL12, BRCA1, SLC22A5, CTCF, RHO, KCNJ8, PLEKHO2, ACTC1, HEXA, PDLIM5, LRP6, TRDN, MACROD2, PROZ, CD4, SLC22A8, IGF1R, CCDC92, FUT2, TRPA1, NIPBL, IFIH1, NOTCH3, DSP, MYL2, TTR, APOA5, CNDP1, GNS, DAB2, VEGFD, BCHE, PTGS1, CMTM5, PLN, MPO, TARDBP, TPM1, LGALS3, GATA6, ADM2, PDE4B, FGF23, ACAD10, DNM1L, PSAP, DRC2, PGAM2, APOA4, SUMO4, DRD2, TRIB3, PLPP3, C5AR2, SGSH, GLA, FABP3, INF2, HLA-G, EIF2A, BAZ1B, USF1, MYH6, HADHA, PPBP, RIT1, FOXC1, RFX1, SEC61A1, IGFBP7, RGCC, MAPRE1, DHX16, LIPG, ATXN1, CRP, CHI3L1, BCS1L, CCL5, BHLHE40, COPA, RARRES2, TCF21, HSPA5, HP, MRC1, ASGR1, LBR, ATXN2, ADTRP, IFNE, NGF, SMAD7, MME, PRKAA1, NOD1, F12, NPPA, SELPLG, NPPB, AFF1, SH2D1A, LPA, FNDC1, PCNA, APC, BAX, ATG16L1, RTN1, PECAM1, CTNNA3, NAMPT, GDF1, PTGDS, CCL2, TAB2, CHRNB4, MTRR, DCN, ACP1, SERPINF1, RNF213, GBA1, CACNA1B, CEBPD, PDGFB, PDCD1, NAA25, PAPPA, ITGB3, DYRK1A, PEX5, ANKRD1, DYNC2H1, PPIA, ACTN2, ID1, SMC1A, BBS10, CREB1, PKD2, SREBF2, SNCA, HSD17B10, ATP13A2, ABCA4, MIF, TREM2, CLCN6, VAMP8, IL12A, SLC6A2, G6PD, CAV3, PLTP, C12orf43, VCL, SLC25A4, HSPA9, IGFBP4, ABCC5, ZFPM2, RNF130, GPX3, VPS13C, ANG, SMAD6, NPC2, ST6GALNAC5, GDF15, F9, NBN, PKD1L1, IL7, WT1, TSC2, GAA, CYP3A5, ALPL, COL4A1, SLC5A2, FUT1, DNMT1, GSTM2, XRCC1, ZNF385B, SLC22A3, PDGFRA, PINK1, CAV1, SCML4, TCF7L2, ADAMTS5, GFOD2, RUNX1, OGG1, SIRT1, ADORA3, NXF1, EDEM2, ERCC1, GC, GGT1, CLXN, SLCO1A2, GLI3, CACNA1S, OFD1, KRT5, LOX, BAK1, OR10J1, SMG9, MAP1B, ZC3H12A, FGFR2, IL34, CYP2R1, ADM, IGFBP3, TLE4, HLA-DRB1, UCP2, CASP9, FLT4, SLC9A1, CCL4, CHRNA7, IL27, GRN, ZC3HC1, IDS, RGS14, NTN1, AGXT2, TIMP2, NT5E, ERCC8, CYBB, SLURP1, ACAN, ATM, MYL4, CD28, GCOM1, EBI3, BLK, SLC2A4RG, ACTA1, NR2F2, CCN2, MRAS, FADS2, BCKDHA, CYP2B6, CHRDL1, PLA2G6, LMNA, CPB2, CCL18, CTSC, CPNE4, PYGB, PHOX2B, PTX3, SELENOP, CILP2, CCL22, CLCN5, CASQ2, EGFR, ARPC1B, ZNF648, MT-CO3, TLL1, PRNP, MED23, TAS2R14, CCL3, IL2RA, PCSK1, DEGS2, TBX4, OCRL, PDE8B, FABP4, AIDA, MTHFR, CBL, EIF4G1, SLC30A1, AGTR1, RTP3, CDH23, PEX1, AKR1B1, SIN3A, WDTC1, TEK, KCNJ5, ABCC2, MAPK1, FOXF1, H2AC18, AK1, SLC22A2, CCL17, DUSP6, NHLRC1, PLA2G5, IL21, RHOA, TCN2, CD38, XRCC3, ITGA2B, INSR, TAP1, TNC, SERPINA7, ABHD5, EDN2, C5AR1, MORF4L1, AKT1, PRKAG2, CLIP1, SLC8A1, KARS1, EFEMP2, ABCC8, GCKR, FTO, ADRB2, WDR35, PRDX6, CD80, HRAS, PTH, PMM2, APOE, SHBG, CRK, ADA2, PLAUR, CLCNKB, IGSF5, IRF1, YRDC, HJV, ANK2, PARP4, BSCL2, CLEC4C, MMP13, IL18BP, TH, SUPT3H, GUCY1A2, CREG1, MRE11, CPA3, CUX2, RAP1GAP2, DSG2, MMACHC, TNFRSF11A, VEGFA, PDGFD, HMGB1, NDRG1, RNLS, ALDH6A1, ZEB1, FEV, FOXO1, FOS, PHACTR1, SETBP1, IL23A, ACYP2, VASP, PROCR, PROC, OR3A2, GIP, BSG, PAH, PRKG1, TAS2R16, CSMD1, MYL3, SELENON, LRP8, IQCB1, PTAFR, PLEKHG5, GUSB, APLN, CD59, PRKCE, HAMP, LIFR, MYD88, CNNM2, TNFSF11, ATP5PF, LDLRAP1, RELA, TRPS1, HSPA4, GATA3, CSF3, SLC29A3, IFNGR1, IL13, PLEC, FLNC, AHSG, SP110, ERRFI1, HBB, PEX6, HTT, TGFB3, ENG, SOAT2, SELL, LRP1, ARSA, CD8A, TAFAZZIN, IL3RA, CCDC180, COX5A, GNA12, DTNA, DYRK1B, PPP1CB, CACNB2, GH1, CLSTN2, DNAAF2, TIMP1, SCN3B, GATM, NOTCH2, P2RY12, THSD7A, MRPS6, FETUB, SAA1, TXNIP, TET2, SLC15A1, CHL1, THBS1, PPP3R1, CA1, AFG3L2, SURF4, HIF1A, ZFP36, FGF2, KCNE1, SH2B3, WDPCP, HSPA1A, TBL2, FLNA, ESM1, PPP1R3B, NOS3, CAP1, IRF2BP2, SCAMP3, SAR1B, PRKD1, PON3, TGFBR1, VKORC1, BUD13, PRKN, SLC2A4, THRA, GCG, HOMER1, HEXB, DLAT, GALNT13, ERBB4, ACOT2, SLC22A7, MFN2, AGBL1, GALNT3, CACNA1C, SULT1A1, LIPH, DNAH11, MXD3, GJC2, PROM1, PRR7, MB, CPE, CCR6, DBN1, ERFE, GFAP, CD14, C1QTNF2, TF, ABCC6, FGFR1, CSRP3, ABCB4, RAG1, AMPD1, PFKM, PHKG2, S1PR1, UGT2A1, RTEL1, BTD, PLP1, EXOC3L1, ADH5, SLC6A4, NNMT, SNAP23, TCF4, CST3, TTN, ADH1C, CFC1, ANGPTL3, PKD1L2, SPSB4, CRELD1, BMAL1, PITX2, CERS1, GCK, PRMT8, B3GALT4, CD46, ELOVL4, FOXC2, SCN10A, NFKB1, KIF6, IFT172, IGFBP1, NPC1L1, MYH11, CDK8, KAT2B, LDB3, INAVA, ARMS2, MTOR, AGPS, TIMD4, TLR8, TYR, TAS1R3, SERPINC1, DOCK6, HLA-DQA1, GATA2, SIRT6, PIN1, PEBP1, HMGA1, EDNRB, NR1H3, LZTR1, UBE3B, DHTKD1, TGFBR2, NUMB, MED13L, NUCLEOLIN, FCAR, VWF, PIGL, GAPDH, ABCG5, EDN1, TNF, LTC4S, CTLA4, MTR, CCN4, XPO5, IL22, LEPR, LOC102724197, TAC1, CPT1B, PPM1K, ADRB3, HMGCR, AXIN2, XRCC4, S100A9, ACE, PLAU, ABCG8, MT2A, RHCE, CEP290, TFR2, GP6, CEP85L, PDZD7, E2F6, FOXE3, ALPI, PSEN2, SVEP1, CTSD, BCKDHB, ABCB11, COL5A1, HNF4A, AKAP9, PSEN1, SHH, TERT, ADA, HNRNPA1, GJA5, ESAM, RBM20, ANXA1, EGR2, SDC4, MAPK9, MT-ND2, REN, PEX12, EVC, MYO1H, LIPC, BGLAP, SMARCA4, COL1A1, FGG, ADAMTS7, PKHD1L1, ENO2, PDK4, HOXA13, ZDHHC22, PTCH1, LTA, ENPP1, IL33, ADIPOQ, BNIP3, NEFL, GARS1, NAT2, FOXP3, TRPC3, ARSB, TGFB2, PRF1, CBS, MMRN1, LTBP1, TRPC4AP, HBA2, SREBF1, EPM2A, PYGM, DMD, BMP1, SEMA3C, ITGAX, PRRX2, ITGAM, PEMT, ZNF687, MX1, MMUT, PMS2, GBP2, PEAR1, CPS1, CHEK2, CYP2C9, MCM6, AKR1C1, C1QTNF7, COL1A2, IFNA1, ABCC1, ACVRL1, SLC5A8, TRPM4, SBF2, MMP7, ADAM17, SMN1, APOC4, NRAS, GHRL, UGT1A3, MBP, JUNB, DUSP1, BBS1, ATP7A, UQCRFS1, ECM1, TNFRSF1B, MYZAP, DNAJC6, UGT1A9, CP, BMP4, GALC, PDE11A, RRM2B, GJA1, C3, MGP, CTSS, EGR3, NOTCH1, NFE2L2, TXNRD1, EIF2AK3, C1QTNF5, BGN, S100B, CYP2E1, NOX4, APOM, IL4, FGF21, RLN3, DNAJB11, UBE2Z, NPC1, IL23R, C9orf72, GJB2, GCLC, TREML1, PEX7, POLG, SULT2B1, F3, AP2A2, PRKAR1A, GRIN2B, NCAM1, ALDOA, RBP4, NEDD4, RPS6KA3, GNB4, CXCL16, PRKCH, KALRN, DNAI1, SDHB, AS3MT, KITLG, MEFV, PPAT, PRORP, MPZ, CDKN2A, TXN, TLR1, PYGL, BEST1, HCAR2, IL1R2, PRDM16, INSIG1, CX3CL1, IL10RA, ALOX15B, IL33R, C1QTNF9B, MSN, SMAD9, TRDMT1, CD36, LRSAM1, HSPA2, MEN1, WFS1, NF1, FAP, CCR7, RPS6KA5, GDAP1, ALOX5, CTTNBP2, CTSK, GIGYF2, MORC2, JCAD, RASD1, HLA-DQB1, KCTD1, COL4A4, LPL, RFC4, CYP2J2, ZEB2, PLCB2, CCND2, ASZ1, FAS, HBEGF, SPG7, METRNL, HMGCS2, GYG1, PON1, NPR1, CCN3, TGM2, HAND1, ALKBH8, BMP6, LTF, TMPO, EBF1, CIRBP, LCAT, NEB, IL6R, IRAK1, PTPN11, OCM2, PAFAH1B2, INSIG2, TWNK, HSPA8, KCTD10, BRAF, HBA1, CACNA1I, FXYD1, TTC32, FHL5, TMEM216, RAI1, IRF8, RAF1, EDNRA, SCN1A, RUNX2, UGT2B17, NDUFV1, NRG1, MLXIPL, CEP19, PTGS2, ZIC3, CELA2A, EZR, PPARGC1A, MMP14, TG, MYH7, OPTN, ESYT3, MC4R, PRODH, KCNE2, S100A12, AGTR2, ISL1, ADH1B, SLCO2B1, PKM, PLCE1, MBL2, BCL7B, STAT4, NDUFS2, NR4A1, MYO6, MMP9, E2F4, HDAC9, SOAT1, PIK3CA, CCND1, ERCC6, SERPINE1, SH3TC2, AVP, GHR, PARL, DPEP2, TGFBI, ABCG1, CFH, HLA-DPB1, WRN, CDKN1C, APOC3, GPD1L, SPAAR, SCN5A, ALB, GNB3, SMPD1, ECE1, NEK8, PHKA2, HSPA1B, NTRK2, CCL21, DPEP1, DNAJB2, SLC37A4, SLC6A6, CDH4, LIPE, TBK1, CLCN1, CALHM1, IDUA, CLN3, CXCL11, CR1, GATA5, FGA, KLF4, CD34, ADIPOR2, SELE, ORM1, NKX2-6, TNFRSF11B, LDB2, BACE1, XKR6, LAMC2, GRIK2, ADRB1, ARHGEF26, IFNA21, CDH1, PLG, TNNI1, IL37, ZMIZ1, UCP1, UCP3, COL17A1, GREM1, RSAD2, FPR2, OBI1, RYR2, SOD3, ATP5MC1, RPGRIP1L, CYP7A1, INVS, SLC22A11, TSC1, CYP1A1, PNPLA2, HLA-A, XDH, RAB7A, P4HB, SLC2A9, ERBB2, GP1BA, NT5C2, SLC22A6, BRINP3, FBN2, SOX2, LITAF, GNAS, BDKRB2, GPX1, ATXN3, PON2, PPP2CA, PSMD9, ITLN1, SOCS1, SURF1, ACSL4, APOL1, NLRP3, CCL20, RETN, GSTA1, NKX2-5, AREG, MMP8, ADAMTS13, ABCB1, ABCA3, PAX2, HFE, APOC2, DNAH5, SLC12A9, TNFSF15, VHL, PIK3C2A, CDH5, TMEM67, PTPRC, CXCL10, CACNA1G, BRF1, F7, ZNF101, NOD2, THBS2, PGM1, CANX, MT-ATP6, CYP11B2, BDKRB1, C1orf167, PDGFRB, PRL, ASPA, CYP4F2, GK, FLT1, HTRA2, SOX9, FARSB, YY1AP1, TNFAIP6, KLF7, GYS1, HECTD4, MMP3, COL4A5, VDR, SMAD3, CTNNB1, EPHX1, TEAD4, IL12B, HIVEP2, DDAH1, SMAD4, IL6, CDK13, ALMS1, NTRK1, SLC16A3, CORIN, ZPR1, FXN, SCAP, NUTF2, KCNJ11, MSRA, MMP28, CXCL2, DBT, GALNS, SNF8, PKD2L2, CPT2, CSF2, PARP2, CHCHD2, PAFAH2, MT-ATP8, CETP, HEG1, CES3, SPARC, MUC1, CYP27A1, IKBKB, IL1B, C1QTNF9, F10, CYP2D6, TJP1, COL3A1, TNFSF10, RPL36A-HNRNPH2, FOLH1, PLA2G2A, GNAQ, STAT5A, IL1RN, SERPIND1, LAMP2, RAB5A, MACO1, SLC25A16, NPPC, CFTR, KDR, LBH, DCTN1, ADAM10, ZAP70, PLAT, XYLT2, SMG6, DHCR7, SFTPC, STX1A, MAPK8, PLEKHG7, ABCA7, MT-ND5, UIMC1, MTTP, ADAM33, GUCY1A1, CTH, GJB1, ATF1, CD274, CLEC10A, CXCR4, MAML2, RAD52, BDNF, KNG1, EMD, FBN1, HSPB1, ABCA1, DICER1, PHYH, EVC2, CLEC2B, KCND3, COMT, CYBA, PARK7, NOTCH2NLC, MRTFA, MT-ND3, PKP2, ICOSLG, NADSYN1, CALCA, TNIK, PMP2, MAP2K2, MEF2A, DSC2, FGB, MMP2, NDUFAF6, SORL1, GATA4, MT-ND4, ATP2C1, SDHA, ELN, LRP5, PRELID1, SOST, VTN, CHGA, SH3GL2, MAFB, IL15, TNFSF14, SLC16A1, PTPN22, NR3C1, GATD1, KCNJ2, RET, DMPK, GTPBP10, HDAC2, SORT1, CAPN3, ADORA1, CACNA1D, TNFSF13, ATP2B1, CYP24A1, A2M, ST3GAL4, TRAF6, BBS12, CASP8, ACTB, BACH2, POGLUT1, NLRP1, HMOX1, NPR3, CAMK2D, IGF1, MT-CO1, CCR2, SCN9A, RTP4, ICAM1, COG6, TLR7, HCN2, PLA2G15, C1QTNF3, APOC1, ITGA2, APLP2, PDHA1, TBX20, B2M, CRYAB, CYP3A7, INPP5D, NAGLU, MYRF, ESR2, ADRA1B, OPRM1, TPP1, GLP1R, CD40, FOXO3, SLC17A3, ANGPTL4, ADRA2C, MADD, IL1R1, TWIST1, NDE1, UTS2B, TBX5, ZFAT, AGT, SCARB1, TMEFF2, DDAH2, AGL, APBB1, HOXD10, ESR1, MMP12, NCF1, UMOD, CASP3, TMEM163, ASIC2, KRT18, ANXA5, SERPINF2, NPHP3, PPP1R12B, MKS1, MT-CYB, SHC1, CLASP1, TRIB1, NRG4, FADS1, TLR2, TFPI, HAND2, APOA1, OBP2A, IDO1, MVK, TMED2, OR1E2, JAG1, NCOR1, NR1H4, UCHL1, CSF1, F2RL3, YARS1, CDK5RAP3, CALM1, SEC63, TNFRSF6B, TKT, SCN2A, ACTA2, TNNT2, CYP2C19, POMGNT1, INS, CD86, GBE1, NDP, RANBP3L, FIG4, EIF2AK4, PRRX1, PTPRA, HLA-B, TNFSF4, TMEM231, FMO1, ALDH1B1, HSD11B1, MEOX2, NEXN, ANGPTL8, TSBP1, TOR1A, CTSL, IL7R, PPM1B, SFRP4, TLR3, RBCK1, MYH7B, ANKS1A, NR1I3, TLR5, DOCK7, GDF2, UGT1A1, SELP, DRGX, CYP2C8, SERPINA3, PRTN3, CD163, MIOX, SOD1, TFRC, CREBBP, NPTN, GRK6, DEFA1, CAT, EDN3, GLE1, IL32, FCGR2A, ADD1, CTSB, RAG2, THBS4, GCH1, KIT, HLA-C, TNFAIP3, SLCO1B1, TGFB1, NR4A2, JAK2, PKHD1, NQO1, IRGM, APOB, HSPD1, IRF5, KMT2A, TLR4, TNNI3, NDUFS4, POSTN, IGF2, FGF1, FABP5, BMPR2, STK32B, IL17A, HCN4, RRM2, CALR, NAGA, MAPT, NOS1, AARS1, RSPH6A, PF4, HGSNAT, BMP2, TANC1, IL10, ADIPOR1, EP300, PLOD1, FURIN, SCN4A, GUCY1B1, PPARD, GATA1, CYP1A2, NCAN, GCLM, ACE2, BRCA2, RYR1, MKKS, TM6SF2, CYP17A1, CDKN2B, KLF2, IL1A, KRAS, ATP7B, PDE5A, POMC, AGER, DLD, AIFM1, CCL11, SCO2, RAB12, SQSTM1, VCAM1, C1QB, HRG, PFN1, TCAP, SLC7A11, IFT140, SUGP1, ALOX15, LEP, ABL1, FKRP, HBG2, CXCL9, KCNH2, MAP1LC3A, SLC2A10, MTM1, FCGR2B, GJA4, MIA3, MAP2K1, COL11A2, CXCL8, ABO, ZMPSTE24, STUB1, BTNL2, CD1C, BAG3, MYPN, SHISA6, BBS7, FASLG, IKBKG, UBC, SGCD, APOA2, XYLT1, MMP1, UFD1, LMAN2, FN1, LMOD1, KL, MYC, MFGE8, SERPINB2, GRK2, DNM2, MT-ND6, JUP, FABP1, TNNT1, PLA2G7, LRRC56, CFDP1, ZNF202, TLE5, HTR2C, NEFH, STAT1, SLC10A3, PKD1L3, APP, PSMA6, PKDREJ, VEGFC, DYNC2LI1, NR3C2, PF4V1, LRP2, DEFA3, FANCA, UTS2, ATP1A1, ANGPT1, OR1D4, C3AR1, BMPR1A, BAG5, SHOC2, HNRNPA2B1, SLC6A19, HAVCR1, KAT6B, CUBN, EGF, MPL, SOS1, MAT2A, SCARB2, FKTN, BCL2, TUBA1A, IL18, TREM1, PNPLA3, GRIN2A, STAT3, CHAT, AR, MYOCD, WDR12, CX3CR1, CLU, SST, EPO, BCAP29, PRKCSH, NUCB2, GPR39, HK2, CELSR2, SESN2, XIAP, ENSA, SLC19A3, MAPK3, MCTP2, TAS2R43

Column: 12906_2023_4027_MOESM1_ESM.xlsx-salidroside_treats_CAD-Targets_of_salidroside_in_the_treatment_of_CAD
Caption: and salidroside groups, and the results showed that there were 337 DEGs, of which **1**  Additional file 1: Supplementary Table 1. Targets of salidroside, CAD, and salidroside in the treatment of CAD
Genes (83): HIF1A, TF, OCM2, PDK4, SLC5A2, GJA1, PYGM, ABO, NCAN, HRAS, YARS1, PRRX1, CYP2B6, PPP1R17, RARRES2, MB, CFTR, LGALS3, MSN, NR3C2, ALDH1B1, SCN1A, SLC2A4, EDN2, CTSS, PYGL, CCND2, TTR, FGF1, THSD7A, MMP13, PTGS1, XDH, IL32, P4HB, CA1, IL18BP, ALOX5AP, PKD2L2, PLEC, HK1, TYR, NAT2, MCTP2, LDB2, CXCR6, SLC22A3, TSC2, SLC22A8, TGM2, CORIN, VEGFA, CCL19, OPRM1, SLC7A11, ZAP70, AKT1, MMP12, SLC6A4, KDR, LGALS2, FGF2, IRF5, SELL, PAX2, CD34, CYP1A2, TEK, HLA-DPB1, FURIN, CASP3, IL10, TNFRSF11B, GNS, CCL5, GCK, GJB2, REN, NCF1, HLA-C, HGF, AR, IL2
